Source: Rummagene, which extracts columns of genes from supplementary tables. Genes are given as human symbols even where the study used another organism, and not in the table's order.

Genes (24): ATM, BARD1, BRCA1, BRCA2, BRIP1, CHEK2, EPCAM, FANCC, FANCM, GEN1, MRE11, MSH6, MUTYH, NF1, PALB2, PMS2, PTEN, RAD50, RAD51C, RAD51D, RECQL, RINT1, TP53, XRCC2
Column: pone.0250102.s003.xlsx-S1_Table-S1_Table_List_of_predicted_protein-truncating_variants_in_4_464_breast_cancer_patients_from_the_Singapore_Breast_Cancer_Cohort
Caption: **S1 Table**  List of predicted protein-truncating variants in 4,464 breast cancer patients from Singapore Breast Cancer Cohort.(XLSX)  Click here for additional data file

Paper: PMC8075208
